Gene lists read by software from the paper's tables and supplementary files (Rummagene). Names were converted to human gene symbols, whatever the organism studied; row order is not kept.

Genes (13): ANK1 CYBA FN3K G6PC2 GCK HK1 MTNR1B MYO9B SLC30A8 SPTA1 TCF7L2 TMEM79 TMPRSS6
Column: 41598_2019_41076_MOESM1_ESM.docx-2-Locus
Caption: detected among one another; three SNPs failed to reach the Hardy-Weinberg equilibrium, they were SLC**3**  online supplementary materials

Paper: PMC6445078
